Source: Rummagene, which extracts columns of genes from supplementary tables. Genes are given as human symbols even where the study used another organism, and not in the table's order.

Genes (24): ZG16B, RNPS1, CEBPB, PRRG3, CHST7, MSR1, APCDD1L, FFAR2, OR2V1, ACR, INTS6L, ZNF135, AMER1, RBBP8NL, ERF, TMEM187, ZDHHC9, ZNF785, C7, ZAP70, DPM2, NPBWR2, APEX2, FAM3A
Column: ijms-26-08563.nxml-Table_2-GeneID

Paper: PMC12429597
